Paper: PMC3482167
Source: Rummagene, which extracts columns of genes from supplementary tables. Genes are given as human symbols even where the study used another organism, and not in the table's order.

Column: mv-v18-2578.nxml--Gene
Caption: (p<0.05). The allelic analysis of all 21 SNPs is summarized in Table 3 and **Table 4**  Distribution of allelic frequencies of other SNPs among responders and poor respondersPLA2G12AHIF1ASTAT3VEGFKDR
Genes (5): HIF1A, VEGFA, KDR, PLA2G12A, STAT3
